Paper: PMC11865972
Gene lists read by software from the paper's tables and supplementary files (Rummagene). Names were converted to human gene symbols, whatever the organism studied; row order is not kept.

Column: ao4c05366_si_001.pdf-12-Atom_2
Genes (7): BBS9, C12orf57, C2, C4A, C6, C7, NUCLEOLIN

Column: ao4c05366_si_001.pdf-12-Atom_3
Genes (7): C5, C6, C7, C9, NUCLEOLIN, POLR3H, TBL1XR1

Column: ao4c05366_si_001.pdf-13-Atom_4
Genes (9): C12orf57, C4A, C5, C6, C7, C9, NUCLEOLIN, POLR3H, TBL1XR1

Column: ao4c05366_si_001.pdf-13-Atom_5
Genes (9): BBS9, C12orf57, C2, C4A, C5, C7, C9, NUCLEOLIN, TBL1XR1

Column: ao4c05366_si_001.pdf-14-B
Genes (6): C12orf57, C2, C3, C4A, C7, NUCLEOLIN

Column: ao4c05366_si_001.pdf-14-C
Genes (9): C12orf57, C2, C4A, C5, C6, C7, C9, POLR3H, TBL1XR1

Column: ao4c05366_si_001.pdf-14-A_1
Genes (7): C12orf57, C6, C7, CKLF, NUCLEOLIN, POLR3H, TBL1XR1

Column: ao4c05366_si_001.pdf-14-C_1
Genes (9): C12orf57, C2, C4A, C5, C6, C9, NUCLEOLIN, POLR3H, TBL1XR1
